Paper: PMC11370540
Source: Rummagene, which extracts columns of genes from supplementary tables. Genes are given as human symbols even where the study used another organism, and not in the table's order.

Column: nihpp-2024.08.23.607324v1.nxml-Table_1-Target
Genes (7): DLG3, DLG4, GRIN1, GRIN2A, GRIN2B, GRIN2C, GRIN2D
